Paper: PMC13520385
Gene lists read by software from the paper's tables and supplementary files (Rummagene). Names were converted to human gene symbols, whatever the organism studied; row order is not kept.

Column: 12916_2026_5001_MOESM2_ESM.xlsx-Table_S2-Table_S2_All_included_proteins_in_our_study
Genes (347): UNC79, STK11IP, XDH, ZGRF1, APOE, F5, F10, HPR, ATP13A5, TMEM71, DOCK11, LGALS3BP, HERC2, C9, AGPAT4, MCM9, FMN2, TBR1, TTR, APOC4, KLHL15, GCLM, SERPINC1, CSRNP2, HLF, SOS1, RPIA, LAMB1, PARD3, FAM13A, CENPE, SERPIND1, CFP, CHST4, ZNF789, VTN, MYO18A, IGFBP3, ITIH2, ITIH4, GCK, ASH1L, ATRN, NCOA3, ITIH1, ITPR3, TTN, APOA4, PLG, MANF, AMBP, ECM1, HACE1, YLPM1, C2, MYH10, LBP, FN1, SERPINF1, RBP4, ATXN2L, CUL1, CCDC181, SEMA4D, GPIHBP1, MUC16, HP, DHX34, EID1, CPB2, WWOX, PROC, ACTBL2, MST1, PLD5, C5, HABP2, PON1, SMYD2, ST8SIA1, GCN1, SACK1H, SYDE2, HSDL2, TLE2, SLC25A18, MMP28, CFH, SALL2, C7, CA1, C3, OPHN1, EPHA2, KNG1, GSN, LCOR, KAT5, SERPING1, SIRT7, FTCD, IGFALS, KIF1A, ITIH3, SRCAP, HYDIN, CCDC54, DLAT, SCAPER, FCN2, PCCB, APOC2, GASK1B, IRS2, APOD, F12, CPN2, CDC5L, COL4A5, SHBG, BMS1, FAM32A, TBC1D31, EML6, APOL1, CFHR2, HECW1, GIGYF2, PPBP, NBR1, PF4, F2, PRAG1, SERPINF2, UHRF2, CBARP, TOPBP1, FBLN1, CFD, PZP, TMEM198, MBTPS1, CFHR1, TMEM185A, SELENOP, APOA1, HGFAC, RETSAT, HNF4A, BTD, ZNF436, PI4KA, C8A, C1QB, RGS8, USP45, ANKUB1, GARNL3, HIPK1, IGLL1, CLEC3B, LUM, CPN1, CNDP1, KDM7A, FHOD1, ATAD2B, CETP, SEC31B, MRPL45, A2M, C1QA, F9, CBLB, APOB, SI, XIRP2, A1BG, C8G, LCAT, CHST9, FCN3, PGLYRP2, APOC3, TF, ZACN, IRX5, C6, PSME4, ORM2, FAN1, GFI1, ZNF268, DPM3, AP5M1, SMG5, MAMDC2, LRG1, WHAMM, LPIN1, HBB, MRPS34, CRTAC1, PADI3, HRG, UGT8, JMY, AGT, THBS1, MBL2, GP1BA, DIXDC1, HNRNPK, F13B, SAMD9L, IGF2, APOH, PROZ, APCS, CFB, TSEN2, SLC8A2, FLVCR1, SAA4, UGT2B11, NOD2, PHEX, MTA1, HPX, C4B, SAA1, TCHHL1, AHSG, FLOT2, FEM1B, TGFBI, RASIP1, KLKB1, MTX3, ERF, OR5AU1, SAA2, AK4, INPP5D, TBC1D2B, ARHGAP33, MASP1, CIITA, LYZ, RBAK, USP7, DPYSL5, SERPINB5, CD44, LAMP5, ARHGEF15, TET1, PEBP1, EIPR1, CASR, C4A, MYH9, C1R, FNIP2, PLTP, ADARB2, APOM, APIP, BCHE, AZGP1, C8B, GPLD1, FETUB, CFI, FBXL19, APOA2, C1RL, GAPDH, GPX3, CP, CD5L, GC, LPA, GLRB, CDCA2, EIF4G2, ORM1, B4GALT2, KMO, HMCN1, ADAMTS12, APOF, SELL, PROS1, FRYL, FBXL20, CD14, PRG4, ACD, PLCB1, C1S, BNC2, FBN3, CNOT12, SMN1, ABCA12, C4BPB, CLU, NEK2, OLFM4, MARK1, HBA1, FGA, PHLDB2, ZNF397, ST3GAL6, PRDM5, MAN1C1, FAT3, PCYOX1, XPNPEP1, CES2, DACT3, FIGNL2, MYO5C, YAP1, ZNF879, F11, DMRT1, MSI1, ZNF177, COPG2, AFM, APOC1, PCID2, MRPL19, HERC3, PRPH2, ITGAL, C4BPA, VWF, JCHAIN, ADIPOQ, RFC1, RLF, C1QC, SPTBN5
